Paper: PMC10667097 (part 3 of 6)
Gene lists read by software from the paper's tables and supplementary files (Rummagene). Names were converted to human gene symbols, whatever the organism studied; row order is not kept.

Column: 41589_2023_1392_MOESM3_ESM.xlsx-L_-_CRL_SBM_list-Unnamed_5
Caption: in DIA mode consisting of one MS1 full scan followed by 32 MS2 windows (**Supplementary Data**)  Mass spectrometry data tables
Genes (373): DDB2, KATNB1, COPS6, FBXO8, LRRC41, KCND2, KLHL9, ZBTB34, KLHL30, FEM1C, ZBTB26, ANKFY1, KCTD16, FBXO25, GNB2, ZBTB21, KCNC4, LZTR1, KBTBD11, PAFAH1B1, ASB9, FBXL3, ARMC5, FBXW9, KCTD10, ASB13, FBXO28, ZBTB41, WDR26, BTBD7, FBXL19, FBXO38, DCAF6, SOCS3, KCTD6, BCL6B, KLHL11, KLHL25, ASB2, WSB2, ASB10, PHIP, CISH, WDR12, FBXO6, SOCS4, DDB1, BACH2, FBXO41, COPS7B, SHKBP1, FBXO24, RBX1, GRWD1, ELOC, IBTK, WDR82, BTBD17, TRPC4AP, KCNS2, KLHL3, FBXL7, ZBTB24, ZSWIM2, KCNC3, TLE2, ZBTB32, FBH1, BCL6, ZBTB38, SKP1, AMBRA1, ZBTB5, RBBP7, KCNA3, FBXO11, FBXO4, DTL, WDR5B, ZSWIM6, KLHL24, CUL1, KCNA4, CCIN, FBXO10, ZSWIM5, PATZ1, KEAP1, ZBTB10, KCTD4, KBTBD8, BTRC, HIC1, FBXW10B, FBXL5, COPS7A, WDTC1, FBXO46, KCNB2, ZBTB4, KLHL10, KCNRG, RAB40A, FBXO36, KLHDC1, KLHL17, SNRNP40, KLHL4, NACC1, ZER1, ZBTB8B, FBXW5, FBXW11, BTBD3, FBXO16, WDR53, KLHL29, FBXO30, SKP2, ASB4, FBXL14, KLHL26, GPS1, KCNV1, KDM2B, SPOPL, TOR1AIP2, KCNS1, ASB15, BTBD9, ZBTB44, ZYG11B, CRBN, KLHL18, DCAF16, ASB17, PRAME, KCNA5, POC1B, FBXL22, BTBD8, IVNS1ABP, ZBTB46, RCBTB1, LGALS3BP, KLHL34, KLHL32, DCAF7, KDM2A, KBTBD7, FBXO42, KLHL22, BRIP1, WDR5, ASB3, ZBTB14, SPOP, ASB18, SLX4, ASB16, KLHL31, KCNA1, FBXO2, DCAF4, KCNS3, BTBD10, KCNC1, FBXW2, KCTD1, KBTBD2, KLHDC3, KLHL27, PRAMEF9, COPS8, DCAF1, DCAF5, ZBTB45, FBXO7, DDA1, KLHL15, SOCS7, NEURL2, KBTBD3, EED, FBXW8, FBXL4, ASB8, FBXW4, KCNB1, ASB6, ZBTB11, PRAMEF6, FBXW7, FEM1B, FBXO32, ZBTB20, RCBTB2, FBXL2, SPSB4, RHOBTB3, KCNA6, SPSB3, LRRC14, BTBD2, DCAF15, ZBTB40, FBXL6, TNFAIP1, KCTD17, SKIC8, HIC2, TLE3, TULP4, NACC2, ZBTB33, ZBTB3, ELOB, COPS4, RBBP5, ASB5, FBXO45, DCAF13, CCNF, KLHL23, KCNA2, RHOBTB1, KCTD14, ZBTB9, KLHL28, KLHL7, FBXL15, ZBTB25, ENC1, KLHDC2, ZBTB6, ABTB3, KCNG3, WSB1, FBXL16, FBXL17, ATG16L1, FBXO27, SPSB2, ZBTB17, KCNA10, COPS2, KLHL21, BTBD16, ABTB2, ZBTB8A, SPSB1, RAB40B, KLHL38, KCTD15, KCNG1, RACK1, KCTD7, DCAF11, RAB40C, KLHL13, ZBTB22, KBTBD4, DCAF17, BACH1, RAB40AL, KCTD13, LRRC58, ZBTB7A, FBXO17, APPBP2, SOCS1, FEM1A, KLHL35, ERCC8, NUP43, ZBTB16, KLHL40, KLHDC10, KCND3, FBXO9, ZBTB37, PWP1, DCAF10, KCTD2, RBBP4, COP1, ZBTB1, KCTD8, GZF1, ZBTB12, COPS3, ZBTB35, ZBTB42, FBXO5, FBXO44, KCNG4, KCTD12, FBXO40, CIAO1, FBXO15, FBXL20, SMU1, DCAF8, KLHL36, KCNA7, NLE1, LRR1, BTBD1, ZBTB18, KCTD3, ZBTB2, DCAF12, KLHL14, MYNN, SOCS2, ZYG11A, FBXL13, KCTD20, BTBD18, BTBD19, KCTD9, KCND1, DET1, ZBTB7B, WDR59, COPS5, TLE1, KCTD21, KLHL20, SOCS6, ASB14, GAN, ZBTB39, ASB7, ABTB1, CAND1, SOCS5, ZBTB48, FBXO33, FBXO22, FBXO21, KBTBD12, KCTD5, FBXO31, KBTBD13, KLHL5, BRWD1, ZSWIM8, BTBD6, LRRC28, GMCL1, KLHL2, KBTBD6, FBXO3, ASB11, FBXL18, RHOBTB2, KLHL42, KLHL8, ZBTB49, WDR76, ZBTB43, FBXL12, ZBTB47, VHL, ZBTB7C, KLHL1, KLHL41, FBXO34, KCNC2, KLHL12, KLHL6, FBXL8

Column: 41589_2023_1392_MOESM13_ESM.xlsx-Extended_Data_Fig_8b-FDR_controlled_two-sided_t-test_5_FDR_cutoff_s0_0_1_genes_colored_red_in_plot_are_highlighted
Caption: **Source data**  Unprocessed western blots. Statistical source data
Genes (1913): KCTD5, KRCC1, VRK2, MBNL1, MAP4, ELAVL1, KCNAB2, SRSF2, TRAM1, ARHGDIA, DTL, TIMM13, SNRPC, TYK2, SPG11, KCTD7, RCHY1, FARSB, APEX1, CCT2, NXF1, NAP1L1, ABHD12, HMOX2, EIF3A, R3HDM1, SMARCC2, RTN4, EIF3H, H3C14, RYBP, RSL1D1, COPS2, HAUS1, COL1A1, FABP5, PSMB6, UBAP2L, PLD4, NACA, SLBP, PARP1, CTSL, WDR11, SPI1, GTF2F1, ALKBH5, CNOT6L, TCIRG1, GID4, HMGA2, DDX41, BTBD2, CAPZA2, MLLT3, RPL18A, ATP5F1A, DAB2, ACAT1, OTUB1, AXIN1, TMA16, AP2M1, HECTD4, PHGDH, SMAP1, RPS15, SEPTIN11, FLII, PIP4K2C, FRMD8, PSMD5, ALYREF, THOC6, CARD19, SEC24C, NUP188, PTOV1, SERPINC1, DCTN3, HAUS6, EIF3G, CLTB, HIRIP3, SMAD2, DHX9, SPECC1, PSME2, HK3, COG7, HMGN1, KRT10, PSMD8, TPT1, BTBD1, STN1, UBR5, CKB, SPRYD3, KLHL26, CEP55, LSM14A, CHCHD6, OSBPL8, IPO7, GNAS, USP7, PPP1R21, RPS28, CHCHD3, COPA, IRGM, FANCA, PKM, VWA5A, PSMC4, MORC3, ACOX3, ARHGAP5, TAOK3, NELFB, GOLGA3, CDK14, LDHA, KIF4A, DDX46, RPL5, RPL22L1, CTNNB1, TXLNA, HNRNPA3, RPL29, XAF1, MRM2, NUDT21, KLHL17, CHERP, REPS1, MTSS1, NOLC1, NEMF, TRA2A, NELFA, RTRAF, SEPTIN8, SET, RNF20, JMJD1C, RPAP3, EMP3, CPSF3, SKP2, EEF1E1, KBTBD2, SLC25A13, ADAMTS8, HMOX1, SYNCRIP, NUFIP2, HELLS, POLR2B, ABCF2, DDX47, TNIP3, SF3B2, HNRNPK, CACTIN, LGALS3BP, NUP93, CCDC50, VPS4B, AP5Z1, SH3BGRL3, KEAP1, WBP4, POLDIP3, CIT, GRB2, FERMT3, TEP1, PTCD3, SERF2, SUGT1, CLTA, DCAF1, RARS1, ACAP2, EIF1, RBCK1, SH3BGRL2, EIF4A3, BOD1L1, PLEKHO2, PPIL3, PHF5A, STOML2, NCAPG2, SCAF11, TAOK1, SNRPA, ABI1, MRPL4, GPHN, UTP25, DDB1, ARL6IP4, VHL, CTBP1, AP3B1, GYS1, RIPK1, CNOT11, EXOC6B, MRPS16, H1-5, ALB, SNRNP70, TRIM25, HAUS8, INSRR, KLHL9, ACIN1, PDCL, ABCD3, AP2S1, MED30, FNBP1L, MRPS9, CUL4A, NCAPD2, RRBP1, MRPL15, FASN, PTPRE, AAAS, SRSF1, JAK1, EIF4E, AP4E1, LRRC14, SHTN1, SNRNP200, CYFIP2, PDS5B, AIMP2, RPS6KA1, LARP1, ITSN2, CDK18, TBK1, CALR, THOC1, ANXA2, RAB7A, VRK1, DNMT1, SPRR1B, RPRD1B, RPS7, NLRP3, TCEANC2, RAE1, IAH1, CYFIP1, U2SURP, PHRF1, PDIA3, C4B, VPS25, RGS1, BRPF1, ANKRD52, DOK1, COMMD10, CEP290, HMGB2, TLN1, HNRNPL, NIPSNAP2, DDA1, INTS14, SMARCA5, RANGAP1, BRD3, PRDX2, CCDC47, INTS8, BLMH, ARL14EP, RAC3, DPY30, CPSF1, ENDOD1, UBE2L3, HTATSF1, MED22, RPS23, EEF1D, RPS25, CUL9, PTPN6, ACACA, OCRL, SPTBN5, SEH1L, RPS16, CKAP5, HAUS4, SAMSN1, MVP, CEPT1, SDCBP, SRSF3, TGM1, COPG1, SLC4A7, PSMD12, TUBGCP3, NUP133, PPIP5K2, GALC, GAPDH, BIRC6, COG1, HSP90B1, CSRP2, FRYL, SP110, CDK1, INTS1, C1QBP, SLFN5, NELFCD, GMIP, IMMT, KPNA2, UCHL5, ABCF1, SSR4, GTF2E1, GPS1, RPL6, MACF1, RDX, TK1, ARHGEF7, SKIC3, MYO1F, ISG15, SRPRA, IGF2R, LRR1, MYH9, KRT19, EXOSC3, EML3, RPL11, PFN1, PMVK, TADA3, PIK3AP1, ARPC1B, SNX24, POLR2E, SGPL1, ASCC1, DNAJC10, RPL19, ANXA5, GMPPA, SNX9, PYCARD, TIMM44, RNF213, PPP1R12A, RACGAP1, DOCK1, SPTLC2, FTH1, H4C1, ARHGEF1, RPL13, WDR91, AKAP9, CORO1B, H6PD, AFG3L2, PSMD9, LMNB1, MRPS5, CWC22, RPL27A, HBS1L, PAXBP1, LMNB2, UIMC1, MRPS22, RPS29, NCF1, MAEA, CAPNS1, PDCD5, GPNMB, RUBCNL, TUBGCP4, TSLIG3B, SCYL1, C5AR1, NEK6, FUS, KIN, H2BC7, GPALPP1, CUL7, CARM1, RPS8, CLIC1, MPP1, ENO1, POLD2, SNTB2, SESTD1, DOCK10, CARD9, GOLGA2, SYF2, CLPB, RBM39, MAP3K6, RAD51AP1, SNRNP40, GIGYF2, MRPL12, FOCAD, COL1A2, FTSJ1, SMARCA4, AP4B1, SLU7, REEP5, SMCHD1, EPRS1, CWC25, ELP3, SCAF4, PPP1CA, DERA, DNAJC2, PTBP3, HCLS1, TRAPPC5, MRPS17, RPL23A, FNBP1, LENG1, DIAPH1, THADA, VDAC1, PA2G4, MIB1, AIDA, ARAP1, IMPDH1, PABPC1, MICAL1, KRT84, CIP2A, SPTBN1, CDK11B, MSRB2, ELMO1, TRAPPC8, PSMD2, RAPGEF5, RASGEF1B, GTF3C3, NAGLU, CRBN, CSTB, HOMER3, PRMT3, ELOB, NUP54, UGGT1, CMTR1, RPS19, RUVBL1, CA13, DCAF11, RACK1, HEXB, RPS17, FAM111A, COG6, COIL, VPS37B, RPL13A, KRT78, ISOC1, RPN2, PTPN11, RASA4, INTS5, MRPL58, FEM1B, WDFY4, PARP9, HSP90AA1, CSNK1D, RRP1, CORO1A, ZC3H15, LBR, TBCK, CLK3, TMX1, RPLP1, ZRANB2, YLPM1, BTBD9, UBE2H, CDC42, RPL23, UBE2C, BCKDK, NECAP2, WDR26, DKC1, COPS7B, PIK3R4, PCF11, P4HA1, HNRNPA1, RAN, NAA25, ARGLU1, FKBP11, DRG1, MTDH, GSDMD, TRAPPC11, ACTR1B, ELOF1, AP2A2, HDAC1, EFR3B, HMGN3, WDR5, ATP6V1B2, CAT, HPRT1, ZFAND2B, OTUD4, PARVG, SH3BGRL, DNAJC17, RBM15, PRPF31, LIPA, DNAJB6, HPF1, RPL28, CTSA, VAV1, SIRT7, SSBP1, USP39, WDR83, NCBP1, NOB1, CHD4, RBM25, APIP, RPL10, FBXO22, RNF25, DHDH, SEC16A, TCEA1, SSRP1, CTR9, ARPC5, YWHAG, HYPK, AP1B1, STAT5A, COMMD9, GADD45GIP1, TNS3, CANX, PCCA, RNF31, RIOK1, CTNNBL1, RBM3, DCP2, POLD1, AUP1, ERLIN1, HSPA1B, TRIOBP, PSMD7, RABEP1, SNRPA1, HAUS3, RPL7, KRT17, NUP58, UPF2, S100A16, APPBP2, ATP6V0A1, U2AF1, GEMIN5, WDR12, RBM43, UFSP1, RAB11A, ALDH3A2, PXK, SHC1, IMPDH2, SRSF11, CAPN2, LACTB, SNRPF, NUP98, METAP1, FUBP3, OPA1, XRN1, LIMS1, MED8, TMEM11, ARHGAP22, TCOF1, ATP5PO, MRPL13, HAX1, TTC7A, EIF5, DPM1, PURB, GLRX3, CCT3, DBT, SEC24B, RPS21, AMBRA1, DGKG, PPP1CC, EFTUD2, CHMP1A, PDE4DIP, TRIM35, AP3M1, PTGES3, NUP155, PHC2, ESYT1, PPP2CB, FAM32A, FKBP3, BUD31, TRIO, COMMD3, LPXN, RPS3A, SRSF5, RPSA, DES, DGKZ, LRRFIP1, EPS15L1, KLHDC4, GSN, RAB1A, PDCD10, YWHAB, TRIM14, TPR, RPL34, INPP5D, EPX, TRAPPC4, HERC1, HYCC1, TTC7B, CBLN4, ENO3, TRPC4AP, AP3S2, NIPSNAP1, TRIP11, NUP107, RBBP6, CPSF2, SNX18, KRT5, RPL3, ABR, NRBF2, ATP2A2, RIOX1, DHX15, RAP1A, MACIR, TARS2, DYNC1H1, RPL38, PHB1, ARHGEF10L, TNPO1, SNRPB2, SMC3, TRAPPC2L, INPPL1, CPSF4, KIF23, MRPS10, APBB1IP, ALDH18A1, TPM4, USP10, MROH1, S100A4, SLC25A5, KRT85, RAB5C, ATP6V1G1, TM4SF4, EXOC4, ARMC8, CPS1, WDR81, CPSF7, RPS27L, DHRS4, RBM6, TRIR, SNRPD2, UBE2D3, RIGI, NUP50, ACTR10, PNISR, NRDC, RPS2, OAS2, SCP2, RALY, FBXO3, MMS19, AGO2, PHKB, MNDA, PI4KA, CAMK4, NELFE, HAUS7, MAGOHB, LTV1, CRYBG1, MRPL38, S1PR4, ISG20, HDLBP, MRPS35, CNDP2, MTCL2, GCLM, RBM19, MYBBP1A, ERCC2, PKP1, PTRH2, SEC31A, POLR1F, NOC4L, RPS13, RPS6KA4, ERH, PPP6R1, NEDD1, DNPEP, RPS12, FBXO21, DDX1, RNASEH2B, PTMA, KLC1, VPS13D, TARDBP, FEM1C, YWHAH, G3BP1, FKBP2, RPLP0, MTIF2, CUTC, APOH, BLVRB, PPIA, RASGRF1, TGM2, UBR4, PAK1IP1, RPL31, EXOC7, GPATCH1, BTK, EIF5A, H2AZ1, ATRX, HSD17B4, SARNP, RRM1, CBX5, DHX8, VPS51, COG5, DOCK11, TARBP1, NDUFAF7, DTD1, NMT1, POLR2A, STUB1, GIT1, STK10, SRPRB, CSK, USP24, PSMD14, XDH, PSMA7, TRIP4, THOC5, RPS27A, ATP6V1D, RMND5A, EWSR1, HSPA8, G3BP2, MYL6, UCKL1, MPO, OGDHL, FAM76B, SLC43A2, VDAC2, CEP83, EIF3K, GRN, AP3S1, PSMC1, MYO5A, OTUD7B, HNRNPC, COPS7A, ZER1, NAT10, KIFC1, RNASEL, GTPBP1, P4HB, DAGLB, PDLIM5, NFKB1, LUC7L, CAMK1, TKT, NUP85, CUL2, TUBA1B, CD2BP2, KLHDC3, SF1, ASPH, KLHDC10, RAI14, COPB2, ZNRD2, DUT, RSRC2, RICTOR, BAIAP2, BTF3, IRF2, NBEAL2, COPS6, SPC24, PTK2, NUCKS1, PIN4, TRIM27, EIF2S2, TRIM44, DOCK8, RPL30, KRT24, SEPTIN7, ARHGAP30, PARP4, HNRNPA2B1, S100A6, GMPS, ZNF706, PSMC6, H2AX, TRMT112, ANXA1, GEMIN2, CCT4, HNRNPF, PPIL2, RPS24, SMARCAD1, PUF60, GPD2, PDLIM2, DHX40, FBXL15, RFTN1, DEK, MED10, CARD11, PHKA1, RPL18, FBXW11, PLP2, DDX60, PRKAA1, NAA50, SMG1, UBR2, PLS3, ATP5MF, PHKG2, RPS3, DPH1, KRIT1, CLTC, SRSF10, SAP30BP, WDR18, PSMD6, MDN1, SAP18, XPO7, CFAP20, EFR3A, ARHGAP25, TUBG1, RIT1, SREK1, H1-4, XPO1, PSMD1, RAB14, CWC15, SEC63, H1-2, FCSK, ZMAT2, SEC62, LSM3, SBDS, UBE2S, DHX34, SRRT, ARPC2, PCLAF, SHOC2, ANLN, CNBP, PITPNB, YY1, PRPSAP2, CTNND1, RBM14, NUP153, INTS4, EIF3C, PSMA6, VPS39, AQR, ARIH1, HAUS5, DNAJC8, PCBP2, RPS6, RCBTB2, ACTB, CCDC134, MCCC2, STK11IP, FAM133B, HMMR, JUP, WBP11, RPS27, RAD50, HACD3, FYB1, WDFY3, DCAF5, TUBB2A, HSPD1, CDK2, HMGA1, PRPS2, USP5, SKIC2, HELZ2, SF3A3, SCAF8, RNH1, IGBP1, DDX31, LGALS3, MAPRE1, APTX, DR1, TUBA4A, CDC5L, FRG1, DNAJA2, PRPF38B, DYNLL2, MCM3, TEX10, AIFM2, PSMA1, ATXN2L, MYO1C, SETD3, RBM10, WAC, CCT6A, RAB10, MYO1E, MPEG1, HDGFL2, ELOC, NLRX1, MDH2, PDS5A, ACOT11, FBXO9, REEP3, ACTR1A, MED12, CCDC88B, ACTN4, CLASP2, RBBP4, RAB18, SNX5, RPS11, RPL15, HNRNPUL2, GPKOW, SNW1, MYCBP2, RBX1, NOP58, RBM27, SRP72, WDR1, RANBP10, KIF5B, YWHAQ, MESD, KCTD10, ESF1, ACTA2, SAMD9L, PRPF19, CISD2, PIH1D1, TNFAIP2, ZNF207, TRAPPC3, ILK, DVL3, MACROH2A1, DEF6, VAPB, KHDRBS1, PACS1, PGAM1, RTF1, RNF187, GATD1, KIF15, NPM1, STAT6, VPS13B, NUP37, PTK2B, COPB1, LRRC20, NCAPG, APOA1, SMC4, LUC7L3, RMND5B, RAB11FIP5, KCMF1, EEF1A1, RPL27, SEMA4B, MRPL3, RPL17, COPS5, RPS4X, USP25, LRCH4, DDX39B, DDX39A, DDX21, RRP15, LUC7L2, SCFD2, NCKAP1L, DHX16, NUF2, EIF2A, HNRNPDL, NOSIP, MPRIP, FCER1G, LMNA, HPS6, FLNA, FANCL, CLINT1, NUP205, ARF3, YWHAE, TOR1AIP1, GBF1, PARP3, SEC11A, PRDX6, TRIM37, AFDN, SNRPE, CAPZA1, GPX4, PPFIA1, ORC6, CTC1, GTF2B, ARCN1, SON, HMGB3, CBX3, EIF3I, PGK1, HECTD3, ATOX1, TOR1AIP2, HERC2, SMG8, ZNFX1, COMMD7, PES1, KLHDC2, FAM50A, TRAPPC6B, OGT, UFL1, SEPTIN9, RASAL3, RPTOR, CSNK1A1, PCYT1A, ALDH1B1, U2AF1L4, COPS4, TCERG1, SF3B6, CAPN5, FAM76A, NF1, NUMB, DHX29, SLC25A1, RIPK3, MTA2, PLCG2, HMGN2, PNO1, HEXIM1, PRPF40A, SFSWAP, JAKMIP2, AHNAK, THEMIS2, SPRR2B, IKBKB, PLEC, ANKRD17, GABARAP, RHOA, HSD17B12, FBXW8, SUB1, COPS3, CCNL1, NFE2L2, FLOT1, U2AF2, STAT1, GATD3, VAC14, CDK17, AHSA1, MRPS23, RRAGD, IFI35, IK, ANKRD13A, DAP3, TMSB4X, SRP19, GNPDA1, IMPACT, NCF4, KIF3B, TPX2, SF3A1, INPP4B, HDAC6, ZNF318, SAMHD1, DDX6, IGF1, TBC1D10B, SPCS2, LASP1, SRRM1, EEF1G, ACTR3, ANXA4, SNX8, GRAMD1B, VCP, PCNT, LTN1, PRPSAP1, SEPTIN6, VPS28, VWA8, FNBP4, CCDC124, NEURL4, NSRP1, TRIP12, SNF8, EXOSC4, BANF1, SRSF7, CDK5RAP3, TFIP11, PBXIP1, TRA2B, CDCA5, PTPN12, ITGB2, AP5B1, FIP1L1, CCT7, CCM2, POLR2L, IMPA1, PF4, RFC1, SMU1, ANKFY1, FBXO6, BOLA2, PRPF3, PKN2, VPS52, ITPR3, HNRNPH1, HAS1, RNF40, STIM2, MPP7, EIF3B, CFL1, RASA3, MCM5, HEATR5A, SF3A2, ERCC4, LGALS9, MOGS, BRK1, AIMP1, PSMC3, EEF1B2, RPS5, RPS14, MED1, TBC1D10A, PREX1, ARFGEF3, PSMB7, PYGB, NFU1, NEK9, FCHO2, VTN, HAUS2, ATG7, FN3KRP, FBXO5, SNX2, PHAX, KPNA4, EIF3D, MIF, RNPS1, CMC2, MCM6, PRKACB, CPNE2, GPATCH8, SNRPD1, DCAF6, PIK3C3, RPL22, KIF16B, SF3B4, TOP2A, MYOF, TXN, DYRK1A, SMG6, FBL, NIBAN1, INTS11, LRRK1, YAF2, DCTN2, IWS1, CPSF6, EIF4A1, HOXB2, NCOR1, MTREX, PYCR2, CHAF1A, SBF1, EPS8, BTF3L4, UAP1L1, PDK1, FBXO30, SNRPG, TXNL1, MED14, GUF1, METAP2, ZYG11B, AP4S1, PPP2R1A, COMMD4, GID8, EXOC1, PTBP1, SEC13, ATP6V1A, PPIL4, NUP43, CRYZL1, RPS15A, EIF5B, AGAP3, CAST, MAPRE2, INTS6, LLGL1, FBXL8, ATP6V1H, LRPAP1, PADI2, SF3B1, ZGPAT, RPL10A, RCC2, CAND1, ARRB2, NONO, HNRNPA0, DYNLL1, HNRNPUL1, USP9X, KRT6A, SNRNP27, MCMBP, HMGB1, SEC24A, AP2A1, CAPRIN1, RANBP2, TSG101, ENY2, CNOT10, ARHGEF2, S100A11, PPP4R1, LYST, NCOA7, PDAP1, SSR1, ERP44, PRPF6, KRT82, KRT72, COASY, COG8, TUBGCP2, BASP1, CNP, DOCK2, RBM26, EXOC2, ARHGEF6, BUD23, NDE1, BRCC3, GAR1, FAU, SF3B3, KRT77, TPD52, CNOT9, PRPF8, FGD3, PPP1CB, SFPQ, RSU1, LDLRAP1, PSMC2, PACS2, PCNA, CTSD, KIF2A, MOCOS, MARS1, ASCC2, SSB, MRPL33, PNPLA7, MTOR, DYNC1LI1, MRPL32, UBE2M, PML, EXOC8, MCTS1, HSPA9, GLRX, LAMP2, EXOC6, IRF9, CSE1L, NOP56, MTAP, H2AJ, PRDX1, FES, EDC3, CCDC43, KPNA1, CSNK2A1, SART1, GLUD1, VPS18, RTF2, SRSF6, HECA, TXNIP, ALDH2, CHD3, CALM1, PSMA3, FEZ2, LPL, KPNA3, CGGBP1, PGD, PSMD13, BOLA1, POLR2C, GEMIN4, ITIH3, KHSRP, CREG1, PPIH, RABL6, SNX1, SOD1, PDK3, CAPZB, MSR1, RIOK3, DRAP1, NKAPD1, PEAK1, HNRNPD, ATP5F1B, PLRG1, COG3, MSN, CNOT8, TCF25, FMR1, SAMM50, GAS7, ARHGAP45, SQOR, CLASRP, KRAS, PLEK, TXNDC9, INTS6L, SRRM2, SKIC8, NUDT5, DDX5, PFKP, WASF2, MAP3K15, MRRF, HNRNPU, EPPK1, FAR1, SKP1, PIP4K2A, ARL1, SLC39A7, SHARPIN, RPL35A, ARHGAP15, MANF, BRD4, TRIM47, CSNK1G3, CAP1, CSNK2A2, YTHDF1, SMPD4, RPL26, CNOT3, VIM, TEC, LSM8, PSMC5, FLOT2, CACYBP, INIP, HSPA4, HCK, INTS3, CNOT1, MRPL46, SNU13, RPL9, MLLT1, SIGLEC1, ANPEP, HSPA5, MYO18A, CUL4B, EIF3F, BECN1, TOR4A, VPS36, SRP14, RSRC1, SF3B5, CYTH4, DNAJC1, CNOT7, GNAI1, PDIA6, NUDCD1, COG4, CORO2A, TMA7, PRPF38A, IQSEC1, RPL21, ZFYVE26, EMG1, ARHGAP12, TUBB3, RPA1, TAGLN2, ELP1, KRT2, DDX17, UVRAG, POLR2H, DNAJC13, MPHOSPH8, TMPO, HK2, TRAPPC1, SRGAP2, TSSC4, RNMT, ERCC3, DDX20, PSMD3, DDX42, COXFA4, ARPC4, CD68, LGALS1, NES, STMN1, BCCIP, YARS1, PRDX4, ADD1, DHX58, MELK, BUB3, FAM91A1, SAAL1, CCNL2, ATP5IF1, SLC25A3, MAP3K5, HSPA14, MATR3, FGD2, ATM, SMC1A, PSMD4, DIAPH3, MYL12B, KRT75, EIF3L, USP15, HNRNPR, LDHB, LRRC59, RUVBL2, KIF2C, FAM120A, MCCC1, PCID2, CDK9, MAP4K4, SEC23B, MYO9B, FEN1, CDK5RAP2, CRKL, PHF3, EXOC3, DSP, IQGAP1, RPL7A, RBPJ, B3GALT6, IARS1, MAT2A, HADHB, ITPR1, SLC25A4, POLR1D, SDF2L1, NMT2, LRRC58, RPL12, LEO1, LRRC47, WDR82, GIT2, VPS16, EIF4G2, SQSTM1, RTN3, PPP2R2D, CHD8, PPIB, RABGEF1, POR, NDC80, NUP160, ATP6V0D1, DARS1, COPS8, PARVB, RPL8, SRXN1, TJP2, BICD2, SMAD1, ATP5F1C, RPS20, HNRNPAB, DCAF8, DOCK7, LSG1, HNRNPLL, LIG1, VDAC3, SYNE3, PDCL3, PDIA5, CARHSP1, PSAP, FTL, RPS6KA3, S100A10, DCTN1, SERBP1, CORO1C, RALGAPA2, TIPE1, CCDC22, SH3PXD2B, COPE, PRP4K, MARCKS, NRM, ATP6V1E1, DAPK3, TCP1, CD72, SPCS3, TSN, TRAPPC12, USP6NL, TPI1, AP1G2, HSP90AB1, KRT1, SNRPB, RPS10, MKLN1, RPL37A, TECR, RPS9, DDX3X, ZZEF1, SRSF4, GATAD2B, LRPPRC, ASCC3, LONP1, EIF3E, EXOC5, AP2B1, CUL1, RUFY1, RUBCN, RALBP1, AURKB, GNB2, POP1, TXNDC12, UTP14A, DYNC1I2, MSH6, ADSS2, RPL14, CRIPT, CWC27, PDCD6, NEDD8, INTS9, PURA, DHX36, GNL1, FLAD1, KARS1, HPSE, TTF2, RPL24, REPS2, CDKN1A, TMCO1, PHB2, IFIH1, TMOD3, PRIM2, SNRPD3, CLASP1, TXNDC5, LCP1, YTHDF3, PSMB2, HADHA, ADD3, MRPL45, KRT76, RPL35, POLD3, EPB41L1, MRPL14, MAN2C1, CRIP1, KRT16, WDTC1, GCDH, TALDO1, TFB1M, XXYLT1, DCAF10, COMMD8, VPS33A, CDAN1, KRT14, RBM5, DSTN, TUBB, SPTAN1, LYPLA2, KCTD9, TOLLIP, EIF4E2, MRPS2, WDR33, PNN, LARP7, MAPKAP1, PRMT1, CEP170, GRK6, CERK, DNAJB11, NAA40, THOC3, ALDH16A1, ZEB2, BYSL, SPDL1, CDKN2B, MYD88, GTF2F2, PUM3, EIF3M, MTPN, RPL4, CSNK2B, RTTN, IQGAP3, COX17, CAD, RPS26, CUL3, ARPC3, TUBB4B, IPO9, EFHD2, PPIG, EEF2, PHF6, CDC42SE1, PPIL1, PTPMT1, THOC2, GTF2E2, NDUFS5, CAPG, PSIP1, NUP214, GLG1, NUCLEOLIN, CCT5, CSRP1, PRRC2C, NT5DC2, RTCB, CCDC90B, CAMK2D, LRCH3, UTRN, POLR2G, SKAP2, UPF3B, PQBP1, ERCC1, PARK7, YWHAZ, DHX35, NUP35, KRT33A, COMMD1, POLR1B, ASNS, ALDOA, YPEL5, ELOA, SPRR1A, CTSB, EZR, ACTR2, PSMD11, PSMD10, DNAJA1

Column: 41589_2023_1392_MOESM7_ESM.xlsx-Fig_5b-293T_cells_treated_with_Indisulam_IND_compared_to_DMSO_control_SBMs_with_CV_15_were_filtered
Caption: **Source data**  Statistical source data
Genes (89): FBXW5, KBTBD7, TRPC4AP, DCAF10, FBXO31, KCTD9, KCTD10, FBXO42, CCNF, FBXO21, WDR26, APPBP2, RBBP7, KLHL22, ERCC8, FBXO3, KLHL11, FBXO9, SKP2, ZER1, FBXO22, DCAF15, KLHL12, BTRC, KLHDC10, KLHL7, DCAF7, FBXO33, WDR82, FBXL5, FEM1A, TNFAIP1, FEM1C, KCTD3, FBH1, DTL, SMU1, KEAP1, LRR1, DDB1, FBXW11, FBXL15, KLHDC3, PAFAH1B1, CAND1, DDA1, FBXW2, FBXO45, DDB2, DCAF8, FEM1B, NUP43, FBXL4, KLHL13, BTBD9, WDTC1, PRAME, CIAO1, FBXO7, PWP1, FBXO30, KLHL9, DCAF12, KLHL21, ZYG11B, FBXO11, DCAF4, GNB2, SKIC8, CRBN, KCTD7, DCAF5, KCTD5, DCAF16, DCAF11, FBXL18, LRRC14, DCAF6, FBXW7, FBXO5, FBXL3, VHL, FBXO28, AMBRA1, FBXO25, SNRNP40, DCAF1, DCAF13, KLHDC2
